Paper: PMC7648275
Source: Rummagene, which extracts columns of genes from supplementary tables. Genes are given as human symbols even where the study used another organism, and not in the table's order.

Column: v1.xml-Table_3-Blood_group_system; v1.xml-Table_6-Blood_group_system
Genes (13): ABO, ACHE, AQP1, ART4, BCAM, BSG, CD55, CR1, ERMAP, ICAM4, KEL, SLC14A1, SLC4A1

Column: v1.xml-Table_3-Gene; v1.xml-Table_4-Unnamed_0
Genes (19): ABO, ACHE, ACKR1, AQP1, ART4, BCAM, BSG, CD44, CD55, CR1, ERMAP, GYPA, GYPB, ICAM4, KEL, RHCE, RHD, SLC14A1, SLC4A1

Column: v1.xml-Table_5-Gene
Genes (5): ABO, ART4, GYPB, RHCE, RHD
